Paper: PMC10723310 (part 3 of 3)
Gene lists read by software from the paper's tables and supplementary files (Rummagene). Names were converted to human gene symbols, whatever the organism studied; row order is not kept.

Column: media-3.xlsx-Feuil3-gene_short_name
Genes (1080): PLEKHA6, BNIPL, CLDN7, HTRA4, BTBD16, CRYBB3, FA2H, GRTP1, PRR15L, RHOV, MAFA, LDHD, LGALS12, SPINT2, SPR, TSTD1, TNNT1, PLIN4, RAB6C, CERCAM, IFIH1, TPD52, KCNE3, PSG7, GPRC5A, NRROS, DTX3L, SLC15A3, LURAP1, ITGB6, ALOX15, TMC5, HID1, ANXA3, HSPA6, FOXI1, SERINC5, RIPOR2, CA2, KLRC2, UNC13C, PRIMA1, ADGRG5, ATP6V0A4, HERC6, NCOA3, ARC, B3GNT9, RAB17, SH2D5, DRC11, TJP3, EFCAB13, CD274, TCAF2, DHRS9, DAW1, EPB41L4B, ABCA4, SLC39A4, SVOPL, ANKRD2, FADS3, SOWAHA, TMEM54, ACKR3, ADCY10, SPDYA, EPS8L2, PKP2, CD300A, GATM, CLDN9, BIN2, DEPP1, E2F8, RAB20, NOS2, MANSC1, TENT5A, TULP2, KDF1, ILDR1, PRSS51, RBBP8NL, MUC15, MFSD6L, RASGEF1B, ACTR3C, EGFLAM, ANXA9, LIAT1, MERTK, LGI3, CKMT2, TMEM140, BCL11B, VSNL1, BTK, ALPG, FOXL2, KHK, FGR, S100A6, SEMA6A, CTSH, PPM1N, ABTB2, NLRC4, FXYD3, GJB5, CATSPERB, WWC1, ARHGAP30, CFAP300, TMBIM1, MYOD1, F11R, CYP2C18, GLA, ZNF208, ERVW-1, PTPN6, ATP1A4, DPP4, WNT3A, PLAAT4, SLC40A1, GLB1, SLN, NTS, LCNL1, GBP1, TTC39A, KCNK12, CGB5, LHFPL4, ENPP1, APBB1IP, ST3GAL6, ACOXL, VWA1, GPR68, CCSER1, SLC16A13, KIAA0040, TINCR, MX1, MYO5B, ERVMER34-1, KMO, GARIN4, SLC35F3, ACP3, FOXD4, CAMSAP3, PHLDB3, NDRG1, SYT17, IL20RB, ALOX5, TBC1D2, LY6G6C, TNK1, OR2B6, FOXO4, INSR, BAIAP2L1, RASD2, LTBR, LHX9, CNTN2, ZBED2, PSG5, ANKRD18A, APOBEC3G, TMEM45B, LURAP1L, BHLHE40, LY6D, TCERG1L, CA12, CASP4, SLC41A2, GPR78, KRT23, SCNN1A, LARGE2, ACAN, CATSPERG, GJD2, C3orf70, ANGPT4, GNA14, CGB3, FOXA3, PAX7, ATP2A3, SPOCK2, SYT16, BAIAP3, ERRFI1, SFN, RASGRF1, SORT1, KLF5, MBNL3, SGK1, EOMES, KLF4, DHRS2, ZNF676, SCIN, ZNF366, RASD1, CCKBR, MPP7, SNED1, MPZL3, ALOX15B, GBGT1, RASAL2, RNF128, DNASE2, TJP2, CPM, FST, SLC16A3, HMX1, CDC50B, CARMIL2, SYT7, TDRP, PHLDA2, SACK1D, LONRF2, GIPC2, STS, IFI16, ERVV-2, C19orf67, CDS1, CSF2RB, DENND1C, TRPM3, TRABD2B, AVPI1, ENTREP1, PRR9, ARHGAP8, AP1M2, GABBR2, KL, GLDN, TDRD7, KYNU, SLC49A4, OAS2, AIRE, NSG1, ADAMTSL5, KHDRBS3, LRG1, MPP1, IGFL3, ABHD11, ADRA1B, PDE11A, KCTD14, PLAAT3, VSTM5, CDH10, PLEK, KRT80, LRP2, ENPP5, NPIPB2, HSD17B1, BIK, ARHGAP40, EPHA10, TMEM61, TNFAIP3, INHBA, FOXO6, HAP1, SLC18A1, DPEP2, FDX1, GCM1, TINAGL1, ESRP1, SDK1, RPL3L, ADGRE5, RNF223, LPCAT2, CGA, IFI6, OCA2, MET, YPEL4, MBP, ADAMTSL4, CYP26A1, LTF, RAB9A, FBXL8, PGC, PRAC1, HS3ST1, SLC13A4, TNFRSF1B, GASK1A, SERPINB9, ZNF492, PARP9, GCM2, PPL, CYP2C19, SLC15A2, OR5P2, TREML2, DEGS2, P2RY6, NFIB, COBL, RPS6KA1, PLD6, GOLGA6L9, SLC9A4, OAS1, IGSF5, RS1, XAGE3, LGALS3, TFAP2C, CSGALNACT1, ARHGAP27, GLS2, ATP8B1, GALNT6, JPH2, PLCG2, ZNF114, H2BC12, C8G, SLC7A7, SPMIP8, C1orf21, SMAGP, HEXIM1, SLC27A6, TRIML1, ERVFRD-1, C1QTNF9B, KCNN4, DNAH8, CIMAP1B, SERPINF2, VAV3, RHPN2, SLC38A9, BLNK, SP6, PDE6B, CCSAP, CEBPB, SLC2A3, NLRP10, MAOA, PHYHIP, SUSD3, SLC9A7, DACT2, XKR9, LY6E, TIPE3, PRKCB, GFRA2, OLIG3, UCP1, TFPI, FOXI3, ADGRG1, TIGD3, ST6GALNAC1, CAGE1, KAT2B, TSPAN2, ART3, BMP6, MTUS2, TMPRSS2, CYRIA, HMOX1, RAP1GAP, LRRC1, CTSL, PLEKHN1, LYNX1, ESX1, PCDHGA3, RAB11FIP5, RAB11FIP4, SPAG1, RIPK3, CASR, ARRDC1, MDGA2, TCL1B, BEAN1, PTGDS, PRKCZ, CR2, EN2, ZFP57, SOX7, SGPP1, CCNO, SDC1, GPRIN2, ELMO1, TICAM1, ISG15, GAB2, GALNT3, EPO, M1AP, GPAT3, PLAC9, PSD4, VGLL2, GPR87, DDR1, TMEM52, ATP6V1C2, LGALS16, TRIML2, ADCY5, B4GALNT3, ATP10D, KLC3, MFAP5, HLA-G, LTK, KRT14, PLB1, SH2B2, GRAMD2A, MTUS1, NLRP7, SBSN, DYSF, LRRC8E, ZFAT, NPNT, EMP2, CAPN8, SH3TC2, HPN, ERICH5, DMKN, ZNF469, VEGFB, COL19A1, APOL4, ICAM5, PRR15, TRIM55, KCNB2, FGD3, ITGB3, LYSMD2, SMPDL3B, TRPV2, SH3BP5, CFD, PLEKHG6, CDCP1, SMARCA2, DLX3, OPN3, KRT17, BST2, GLUD2, SECISBP2L, TACSTD2, NTF4, PIK3AP1, GJD3, PRKCH, SACK1H, MT1H, PTGES, SLC43A2, APOA1, RAB11FIP1, EGLN3, TMEM62, C7orf57, CDH11, THRB, SMAD7, FIBCD1, PTPN5, ELOVL7, CSF3R, PITX3, TMEM37, GDPD2, NRXN2, EPHX3, F10, PLA2G2A, TMEM40, LAD1, IQANK1, TMEM139, CD164L2, PPY, CD8B2, TFEB, HTR4, PKD1L2, PSG4, ACTC1, NCR1, HSPB8, CXCL11, ERVH48-1, FREM1, STXBP2, A4GALT, MAPK13, TMOD1, OCLN, PRR5, DNAJC5B, CXCL16, PRKD1, DUOX1, MICAL2, COPZ2, LLGL2, NUDT19, CBX7, USH1C, JUP, BHLHA15, FURIN, TOR4A, NECTIN4, ART4, CEBPA, POU5F1, EEF1A2, SSH3, EPN3, PROM2, GARIN1B, CCNE1, C1orf94, S100A16, GPR143, RAB19, APOBR, FAM151A, SLC6A4, GABRP, SEMA3G, RASSF9, MCTP2, GPR157, SMYD1, NUPR1, ZNF750, CKMT1A, CST6, SACK1G, RBM24, HPGD, FOLR1, DENND2D, LYPD5, CA5B, HHIPL2, NKX2-5, PCDHA7, SLC7A8, CLIC5, HSH2D, GATA2, NLRP12, NRG3, AVPR1A, BCAN, APOBEC3H, GLCCI1, TNNT2, ACOT4, S100P, OR2W3, CHI3L2, AQP3, RXRG, ITGA2, ADAM8, GPR146, EEIG1, H1-2, DBNDD1, LGALS9, MGAT4A, HSPA2, SLC7A10, SLC7A4, DCAF6, CGB7, FRMPD1, PSG6, LAMC2, FMNL1, PCBP3, DIO3, ADIRF, C12orf75, NEURL1, STARD10, RASGEF1A, ACHE, MRGPRX1, PAGE4, SLC2A12, C3orf80, PTCHD1, SLC52A3, MPZL1, RLBP1, PSG2, OLR1, TSPO, UBALD2, VGLL1, PDLIM2, NCF1, SUSD4, H2BC26, CDH16, ITIH5, KISS1, GDPD5, NUCB2, SLC68A1, MED12L, EPHA1, UPK2, NKX3-2, ENTPD1, ALLC, CGN, SGSM1, DPYD, AKAP14, OTULINL, MR1, CDKN1C, HPSE, ACE2, CD55, SLC27A2, SACK1A, GABRA2, PRRG2, STX11, XCR1, BHLHE41, DLX6, INHA, PSG8, IL6, SLC17A5, CYP19A1, CGREF1, PRSS12, SLC16A11, BICDL1, SVOP, CARD14, TMEM255B, TREM1, MAL, PCDHGB3, VAMP8, CBLC, CACNA1B, NGFR, PAK6, FOXL2NB, IL17RE, ECHDC2, L1TD1, PTPN3, TFCP2L1, ERBB3, SH2D4A, SLC16A10, CNPY1, ALDH3B2, LMO3, PDE2A, GADD45G, MISP3, PILRA, FADS6, SNX31, GRIN1, WNK2, AMZ1, TMEM102, C1orf115, PPM1B, IFIT1, RASA1, ATP6V0D2, DAO, SLAIN1, AADACL3, PCDHA2, UNC13D, TRADD, TLE2, LHX6, POMC, TUBB4A, CDH5, AK7, PTN, MXD1, SLC30A3, HSPA1B, HPCAL1, RBM47, CIMAP3, OXTR, IRF5, GSKIP, SUSD2, SSUH2, MPZ, KALRN, SELENOT, SLC22A11, SLC49A3, SLC38A3, PLEKHF1, CEP170B, SLC9A2, MAP6, CXCR6, TCP11L2, UGT8, SOX1, PIP5K1B, ABCA13, PLAAT5, C6orf132, EAF2, KLHL35, FGF5, MVP, NSG2, METTL27, MYO5C, GPR158, MSX2, TMPRSS13, CLIC3, TULP1, RARRES1, MTMR7, MAP3K7CL, ZNRF2, EVPL, SPP1, PGCKA1, SRRM3, IFI35, PGF, ZBTB7C, ANKS1A, LCP1, DRC10, CDH1, CRB3, TSKS, ACADL, PILRB, TRIM34, FGF11, NTMT2, RNASEL, SAMD5, CACNG4, MAPK4, SUN3, PIWIL4, GUCY2D, TMEM184A, CRYM, RHCG, CMTM8, PPARGC1A, DNAJC6, BSND, PCDHGA5, RASGRF2, MATN2, MARVELD3, INSL4, OTX2, PLAAT2, HOOK1, EPS8L1, SIAH2, SLC12A8, HNF4A, ADAMTSL2, SPINT1, TMEM144, SCRT2, CTXND1, MT1G, OVOL1, RHOD, CALHM2, PPP1R13L, FZD5, KRT7, DOCK9, KRT8, TC2N, ENDOU, NCMAP, MAFK, PCP4L1, EPAS1, ALOXE3, SPDYC, PCDH17, APOL1, CLDN4, TTC22, PRSS16, KLRG2, ISM2, TESK2, SEMA7A, ESRRG, FRRS1, PHETA2, RPS6KA5, PSG11, DHDH, GOLT1A, NXNL2, PLD5, GJB3, LYPD6B, CRYBG1, PWWP2B, KRT16, FYB2, ENTPD3, NR4A2, GSTA3, CEACAM1, CST1, PCDHGA4, SLC52A1, TSPAN1, GCNT1, POU3F1, C2orf72, LMTK3, SLC38A4, SACK1F, PRR5-ARHGAP8, KIAA0319, CCNI2, SPMIP5, IRX1, TSPAN15, SAT1, STEAP4, ITLN2, NCCRP1, FRMD3, PLEKHA7, ESRP2, SLC2A5, RAB25, MARVELD2, RBP7, MST1R, TBX2, CCR7, CDC42BPG, EPSTI1, WNT11, DCDC2, CHST8, CLDN3, EDNRB, ENPEP, DNAH3, PTK2B, ZNF257, ACER2, INSYN2A, CYP2J2, CLDN6, DUOXA1, REEP1, TBX20, C1orf105, SH2D7, KCNS1, FYB1, ST3GAL1, RNF175, ACKR2, PERP, TMEM52B, HLA-B, FHDC1, C10orf95, PAQR5, SYNPR, LRRC15, OXGR1, TRABD2A, MMP8, NOSTRIN, MUC3A, CDH7, PMEL, PHOSPHO1, LRRC63, MUCL1, IGFBP3, GRHL1, CSMD1, TMC4, KCNK1, PKP3, TCF15, TUBAL3, SLC19A3, OTUB2, PSG9, CYP11A1, GPR37L1, SACK1B, MYL7, TRPV3, UPK1B, TNS4, HOPX, MFSD6, PPARG, GATA3, SNAI3, MYORG, FAR2, CKMT1B, SCG3, NPB, LRMDA, H2BC18, ARFGEF3, FAM184A, ZNF98, A2ML1, TVP23A, SHANK2, FLVCR2, KCNK6, MACC1, MELTF, USP43, MUC4, RASSF7, NMRK2, TBX3, OMG, CAPN12, SIGIRR, KLB, GRB7, SLC44A3, PRSS8, TRIM17, PSG1, GUCY2C, SIAH1, NUDT8, HES2, TMEM125, SLC2A1, CYSLTR2, GRAMD2B, SPNS2, C19orf33, VSIR, GRID2IP, PATJ, EPCAM, CSF2RA, UPP1, THEM5, C2orf15, GDF15, CRYBG2, CFH, FBXO27, MAFF, STON2, PLEK2, CD9, ADORA2B, ZNF165, ANOS1, TREH, CAPN6, FOXA1, ZNF728, ADAM18, MS4A15, ATAD3C, ZNF729, WNT9A, HEATR4, NR4A1, TMEM220, MAP7, PLA2G4A, PRRT4, LEMD1, ERVV-1, DLGAP2, DLX4, CTSV, APOA2, CGB8, SLC28A3, GAST, LYPD3, EXPH5, FAAH2, LMX1A, EZR, FAT2, NLRP3, SBSPON, LRFN1, HAS1, VWA5A, LYN, ABHD5, C1orf116, SLC30A2, FBXO32, PSG3, SMIM43, PCDHA13, KLF8, HTR1D, C1orf210, GRM3
